Paper: PMC9352854
Source: Rummagene, which extracts columns of genes from supplementary tables. Genes are given as human symbols even where the study used another organism, and not in the table's order.

Column: fpsyt-13-868804.nxml--Unnamed_0
Genes (5): COMT, TH, SLC6A3, ANKK1, DRD4
